Paper: PMC5663582
Gene lists read by software from the paper's tables and supplementary files (Rummagene). Names were converted to human gene symbols, whatever the organism studied; row order is not kept.

Column: oncotarget-08-84123.nxml--Unnamed_0
Caption: used as the internal control. Sequences of real-time PCR primers were listed in Table **1**  Sequences of real-time PCR primersAP3B1C130071C03RikCD44CDK4CDK6CyclinACyclinD1CyclinEGAPDHLINC00461MEF2CN-cadherinNestinONECUT2SOX2TMEM161BZEB1
Genes (10): AP3B1, CD44, CDK4, CDK6, GAPDH, MEF2C, ONECUT2, SOX2, TMEM161B, ZEB1
